Paper: PMC9336222
Gene lists read by software from the paper's tables and supplementary files (Rummagene). Names were converted to human gene symbols, whatever the organism studied; row order is not kept.

Column: DataSheet_1.docx-0-Antigen
Caption: their memory phenotype were measured by flow cytometry (flow cytometry antibodies are listed in **Table S1**)  Click here for additional data file
Genes (21): NCAM1, CCR6, CD27, CD28, IL7R, KLRB1, KIT, PTPRC, CXCR5, IL3RA, CD69, CD38, CD4, CXCR3, CD14, BTLA, PECAM1, CD8A, TIGIT, CD19, TNFRSF9
